Paper: PMC6226336
Source: Rummagene, which extracts columns of genes from supplementary tables. Genes are given as human symbols even where the study used another organism, and not in the table's order.

Column: NIHMS971468-supplement-2.xlsx-S1-Supplementary_Table_S1_Gene_Set_Enrichment_Analysis_GSEA_scores_to_determine
Caption: in the groups with high and low PAX6 expression in the TCGA LUAD cohort (**Supplementary Table S1**)
Genes (243): FHL1, SHMT2, PLA2G10, SELENBP1, SLC39A8, CCN4, SLC15A2, EXO1, ADAM12, KLHL7, APOBEC3B, COL21A1, ACP1, MUC1, FADS1, TUSC3, PRSS8, ADGRF5, PRR15, CAPN3, TFAP2A, SERPINB3, CTSE, DUOX1, PPAT, RHOBTB2, VEGFA, SCD, KIF1A, TOP2A, CLDN18, DNAJC9, RNASE1, TXNRD1, GTPBP4, LMNB1, S100A9, ROS1, GALNT10, TCF21, KIF2C, SLC34A2, SERPINB4, RAN, ZBTB16, ICAM4, KCNK5, NFIX, ST3GAL5, ABCC6, SPHK1, COL1A2, AKR1C2, SERPINB5, PLAUR, PLLP, CYB5A, SPP1, WARS1, ABCC3, FBLN5, PTPN13, GPC3, RAD54B, CELF2, IFT57, FMO5, DPP4, AKR1C1, ARG2, ITGA8, GPD1L, GBP1, LAMP3, GAL, EFEMP1, CLEC3B, KRT81, PSRC1, DTL, TACC3, GPD2, PBK, SCNN1B, POSTN, UBE2V2, S100P, TMPO, MAOA, CYP2B6, CPD, PTCH1, RAP1GAP, CHIA, CXCL8, ALPL, COL1A1, ANP32E, PLAC8, NECTIN3, PLK4, MID1IP1, TGFBR3, SLC2A1, PCLAF, CACNA2D2, TARS1, LPL, WLS, TMC5, OPN3, MLPH, DKK3, NEDD9, NBN, KIF11, ANXA4, NEDD4L, H2AZ1, PDK1, FOXF2, STC1, CIT, KIF20A, ASNS, CPM, SULF1, CLU, HMGB2, CLIC5, CYP4B1, CCNO, RGS4, NT5E, CCL11, WIF1, MLLT11, IFRD1, DPYSL3, SFTPA2, TMPRSS2, ATP8A1, SFTPB, UBD, LIMCH1, DDX39A, DLC1, RAD51, RNF128, FAT4, LRP12, DIRAS3, S100A8, SLC1A1, TNFSF12-TNFSF13, MMP12, CAVIN2, HSPB8, PGC, PLAU, MYH11, SCGB1A1, PSAT1, NRAS, ENTREP1, G6PD, FLRT3, THBS2, MGP, ADAMTS8, SYNPO, PHGDH, CEBPA, BPIFA1, STC2, ADH1B, DPYSL2, ABCA3, WFDC2, PKP2, AK1, MMD, HMMR, TMEM158, HMGB3, COL4A3, SFTPC, PLPPR1, SFTPD, FOXA2, SLC39A14, ECT2, OLFM1, ZNF750, TMT1A, CCL19, CKAP2, CLIC3, SLPI, APLP2, SLC2A3, GATA6, TRIM2, FUCA1, FOLR1, H2AC18, CXCL1, ADM, STMN1, MAL, ANGPT1, CD302, SCN7A, NID2, TDP1, CADM1, GABBR1, DTYMK, MBIP, RAPGEF5, GMPS, PTTG1, FAP, CA2, EPHA3, CEACAM6, MALL, PFN2, RFC4, EGFR, ALOX15B, RRM1, NKX2-1, MECOM, MGLL, RAB27A, DAAM2, COL11A1, CXADR, HOPX, KIF2A, FABP4, ZBTB20
